Paper: PMC8886716
Gene lists read by software from the paper's tables and supplementary files (Rummagene). Names were converted to human gene symbols, whatever the organism studied; row order is not kept.

Column: DataSheet_1.xlsx-Table_S4-Unnamed_4
Caption: were detected using the BstNI enzyme, polyacrylamide gels electrophoresis (PAGE), or Sanger sequencing ( **Figure S1**)  Click here for additional data file
Genes (149): ABCA1, ABCC5, ADAMTS12, ADAMTS9, ADGRE5, ADGRG2, AEBP1, ALS2, AMBRA1, ANPEP, APOC1, ARHGAP20, B3GNT2, BCAM, BCL11B, BEGAIN, BMPR2, C1QTNF5, C6, CAVIN2, CBR1, CCDC191, CCL19, CCN1, CCN2, CCR7, CEACAM20, CFAP221, CHKA, CHRM4, CHRNA7, CLDN15, CLSTN2, CLU, COL18A1, COL6A1, COL6A2, CPN1, CPNE5, CREB3L3, CSTB, CTSH, CTSS, CXCR2, DAB1, DBI, DHX58, DNAI1, DYNLL2, ECM1, EDNRB, EEF1A1, EMX2, ENO1, EPCAM, EYA1, EZH1, FABP3, FARP1, FGL2, FNBP1, FOXL2, FSHR, FZD6, GAB3, GABRA5, GJA3, GRB10, GRIN1, GRN, GSTT2B, HDAC5, HERC1, HIVEP2, HSD17B1, HYDIN, IFI44L, INHBB, IRF1, ITGB3, JAG1, KLHL13, KRT19, LCK, LCP2, LGALS9, LGI1, LIFR, LMX1A, LSM3, MAGI1, MASP1, MBNL1, MEF2C, MEGF6, MGAM, MMP2, MMP9, MPDZ, MPO, MRC1, NCAM2, NFE2L2, NID1, NID2, NLRC3, NLRP3, NOX4, OBSCN, P4HA1, PALM, PARP9, PDZK1, PFKFB4, PHLDB1, PIGR, PIK3CD, PLCD1, PLOD1, PNP, PODXL, PPARG, PPP1R9A, PSD3, RASSF5, ROBO2, ROR1, ROR2, RPS27, RPS9, SAMD9, SCARB2, SCG2, SERPINB1, SMIM11, SPON1, STAT5B, SUSD6, SYCP1, TGM1, THBS1, TMEM255A, TRIM25, TXNDC16, USP37, VSIR, WNT9B, ZBTB4, ZNFX1
